Paper: PMC5133363
Source: Rummagene, which extracts columns of genes from supplementary tables. Genes are given as human symbols even where the study used another organism, and not in the table's order.

Column: cti201659a.nxml--Symbol
Caption: higher (difference of normalized expression signals >2) compared with those of the other subtypes (**Table 1**)  List of M1 and M1(−) subtype-specific genes in human macrophagesFAM26FLAG3UBDCXCL9IL18BPCFHTAP1GBP2WARSEXOC3L4GBP5
Genes (11): CALHM6 TAP1 EXOC3L4 WARS1 GBP2 CXCL9 LAG3 UBD GBP5 IL18BP CFH
